Paper: PMC12532594 (part 1 of 2)
Gene lists read by software from the paper's tables and supplementary files (Rummagene). Names were converted to human gene symbols, whatever the organism studied; row order is not kept.

Column: 41380_2025_3119_MOESM1_ESM.pdf-1-Gene
Genes (30): APOL6, BATF2, BST2, C1R, CHRNA1, DHX58, HELZ2, HLA-A, HLA-C, IFIT3, LGALS9, LGMN, LY6E, NFKBIA, NFKBIZ, NT5E, OPTN, PARP12, PSMB9, RNF213, SAMHD1, SLC15A3, TAP1, TAP2, TNFAIP3, TRIM21, UBE2L6, USP18, WDFY1, ZNFX1

Column: 41380_2025_3119_MOESM1_ESM.pdf-2-PML
Genes (36): APOL1, B2M, BTN3A2, CD82, DDX60, DTX3L, EIF2AK2, ERAP1, HERC6, ICAM1, IFI27, IFI30, IFI44L, IFIT1, IL11, IRF7, ISG15, NFE2L3, NFKB1, NMI, PARP10, PIK3AP1, PLSCR1, RASGRP3, RIGI, SAMD9, SLC2A6, SLC39A14, SP100, STAT1, TAPBP, THEMIS2, TLR3, UBA7, VAT1, VCAM1

Column: 41380_2025_3119_MOESM1_ESM.pdf-4-IL18BP
Genes (35): APOL2, BTN3A3, CCL2, CD38, CDC25B, CEBPB, CRYAB, ETV7, HERC5, HLA-F, HSPA1B, IER3, IFIT5, IFITM1, IFITM3, IL32, MFSD12, MGLL, MMRN1, NLRC5, PLAAT4, PSMB8, PSME2, RELB, RSAD2, SECTM1, SEMA5A, SERPING1, SGPP2, SHFL, SP110, TDRD7, TFPI2, TNIP1, TRIM25

Column: 41380_2025_3119_MOESM1_ESM.pdf-6-ZCCHC2
Genes (37): ADAR, BTN3A1, CASP1, CAV1, CLDN1, CP, DRAM1, ERAP2, ERICH3, FBLN5, FNDC4, GBP5, GCH1, GMPR, IFI44, IFI6, IFIH1, IRAK2, IRF1, IRF2, LGALS3BP, LIF, MX1, NAPA, NT5DC2, OAS1, OAS2, PRUNE2, PSME1, SERPINE2, STAT5A, TAGLN, TRIL, TRIM22, TYMP, UNC93B1, ZC3H12A

Column: 41380_2025_3119_MOESM1_ESM.pdf-8-DDX60L
Genes (36): ABAT, ACTA2, ACTG1, AGTRAP, ASPHD2, BID, C6orf62, CCL5, CCND1, CEBPD, CMTR1, DRD4, GFAP, GSDMD, HAS3, ID3, JAK2, MAGED4, MAP6, MYC, N4BP1, NFKB2, PATL1, PDXK, PIM2, PSMA6, PTGES, PTX3, S1PR1, SLC25A28, SPATS2L, SPSB1, TENT5A, TNFAIP2, TRAF1, TUBB2B

Column: 41380_2025_3119_MOESM1_ESM.pdf-10-NUB1
Genes (36): ADAP1, ADORA2A, ATP6V0E2, CA2, CADM2, CERK, CHI3L2, CMPK2, CSF1, CTSC, CXCL16, CYLD, FHL1, GABBR2, GFPT2, HSPH1, IFITM2, IL15RA, JUNB, MOB3C, NNAT, NRP2, NT5C3A, OGFR, PSMB10, PTK2B, RND2, SEPTIN5, SLC30A1, SLFN5, SP140L, STAT2, TNFRSF14, TRIM14, TRIM26, TTC3

Column: 41380_2025_3119_MOESM1_ESM.pdf-12-RPE65
Genes (34): ABTB2, ACO1, APOBEC3G, B4GALT1, BHLHE41, C1QTNF1, C1S, CEACAM1, CNTN2, DLL4, ECE1, ESR1, FN1, GBP2, GLRX, GNB4, M6PR, MLC1, NAMPT, PBX1, PDGFRL, PEA15, PIK3CD, POLR3G, PPM1K, PSMA2, RABGAP1L, RHOU, SBNO2, SCARB2, TGFB3, TRANK1, UXS1, WTAP

Column: 41380_2025_3119_MOESM1_ESM.pdf-14-CCN2
Genes (32): AK1, ATP9A, CFB, CHST10, CSRP1, CYP2J2, DNAJA1, GRWD1, GTPBP1, H2BC12, HSP90AA1, JADE2, MASTL, MX2, NDRG4, NEURL3, NUDT3, OAF, PLEKHA4, RNF114, RNF19B, SLC12A7, SMAD9, THY1, TIMP3, TMEM140, TMEM62, TNFRSF1B, TOX, TPM4, TRIM69, ZC3HAV1

Column: 41380_2025_3119_MOESM1_ESM.pdf-16-PIANP
Genes (35): ACTB, ARHGAP29, ARHGEF6, BLZF1, CRIP2, CST3, DBN1, DRAP1, FOLR1, GNG12, GRB14, IDO1, IKBKE, IL4I1, MMP7, OASL, OTUD4, PARP4, PARP9, PCDH8, PDLIM1, PELI2, PHF11, PHKB, PLCD3, RGS16, SLC25A19, SLC29A1, SLC43A2, SNN, SOCS1, STAP2, TLL2, TOP1, UCP2

Column: 41380_2025_3119_MOESM1_ESM.pdf-18-SLC39A10
Genes (35): ADAM9, ADGRE5, APOBEC3B, ARB2A, ARF3, CBR3, CD274, DNPEP, ENHO, ETS2, FGFBP3, H1-0, HAPLN3, KCNH2, LNPEP, LOC728392, MDM2, MYCN, NOCT, NR1D1, OSMR, PDLIM7, RASSF2, RTN1, RTN3, RTP4, SCRN1, SERPINB8, SQOR, TNFSF10, TPM1, TUBA1A, TUBB3, USP15, ZNF106

Column: 41380_2025_3119_MOESM1_ESM.pdf-20-SSTR2
Genes (36): ACP2, ADPRS, APC2, ARL4D, C15orf62, CD164, CD68, CXorf38, DCLK2, GBP3, GRIK3, HK2, ISG20, ITM2C, KIAA1549, KLF9, MAPK4, MMP15, MMP24OS, MOV10, MT2A, NBN, NCOA7, NNMT, PCBP4, PRICKLE2, PROM1, PTPRF, RHOC, SCIN, SDAD1, TAF4B, TAPBPL, TGFB1I1, TNFSF13B, UTP6

Column: 41380_2025_3119_MOESM1_ESM.pdf-22-LAMP3
Genes (32): ABCA4, AIF1L, ATP1B1, BCL3, CADM4, CDO1, CHMP5, CHPT1, DCBLD1, ELF1, EPSTI1, GUCY1A2, HES4, ICOSLG, IL17RD, LOX, MAP3K8, MT1X, MYD88, NACAD, NPIPB9, PITPNM3, PLEKHB1, PSMA3, RBCK1, SCRG1, SFRP4, SLC18A2, SLIT2, SOX4, SUZ12, YBX3

Column: 41380_2025_3119_MOESM1_ESM.pdf-24-LBH
Genes (37): ADD3, CA8, CCDC167, CCL20, CCND3, CSAG3, DCAKD, DCP1A, DDX21, FSCN1, GDPD5, GJD3, KAT7, KIAA1217, MAF, MAPK3, METRN, MRPL39, MVP, MXRA8, MYLK, PHYHIPL, PIM3, RGS2, SCARA3, SEPTIN11, SEPTIN3, SLC18B1, SLC7A5, SMCR8, STOM, TIMP1, TMOD2, TRAFD1, WBP1, ZFP36L2, ZMYND15

Column: 41380_2025_3119_MOESM1_ESM.pdf-26-IRF9
Genes (38): ADGRG1, AEN, ALDH6A1, B3GAT1, B3GAT2, BAZ1A, CHST11, CRTAC1, DDAH2, EHD4, ELMOD2, EPHA5, FGFR3, FNBP1L, GCLM, GNG2, GPC2, HM13, ITGB3, LGALS8, LRATD1, NCAM1, NEXN, NUP205, PDE1C, PPA1, PRKD2, PRR11, RPIA, SCG2, SMCHD1, ST3GAL4, TMEM98, TMT1A, TNFRSF8, TRIM34, TRIM38, ZNF267

Column: 41380_2025_3119_MOESM1_ESM.pdf-27-CITED2
Genes (34): ABCF2, ARL3, B4GALT5, BAALC, CD24, CFLAR, DUSP5, EFEMP2, EHD2, F2RL1, FAM171A2, FERMT1, GRHL3, GRIA1, HAS2, HSP90B1, HSPD1, LRP8, NADK, NOC3L, NOS2, NUDCD1, PDLIM4, PRR5L, SELENOI, SEPTIN4, SEPTIN8, SLC35F1, SORL1, SUMF1, SUSD6, TCIM, TFAP2C, TMEM35A

Column: 41380_2025_3119_MOESM1_ESM.pdf-29-FKBP4
Genes (34): B3GLCT, CALD1, CCND2, CD2AP, CHSY1, CIRBP, DCX, DDAH1, DSTN, ENAH, ENC1, FAM171B, FOSL1, GABARAP, GBP4, GYG2, JAM2, KLHDC8A, LAMB3, MXD3, NKAIN1, NOP14, PALM, PMAIP1, PROS1, SCO2, SEL1L3, SNRPA1, SPRY4, UBE2Z, XAF1, XYLT1, ZMAT3, ZNF618

Column: 41380_2025_3119_MOESM1_ESM.pdf-31-KCNMB4
Genes (33): AFF2, ANKIB1, APBB1, ARMH4, DHFR, EDNRB, ETV1, FAM168B, FZD5, H2AC6, HCFC1R1, IL7R, KCNIP4, LGR4, LMO4, MFSD2A, MOSPD3, NEDD4L, PA2G4, PCDH1, PINK1, PODXL2, POU3F4, SAA2, SDC4, SH2B3, SHISA5, SIRT2, SMOX, TRAF3, TYRO3, WDR49, ZEB1

Column: 41380_2025_3119_MOESM1_ESM.pdf-33-DCTN2
Genes (36): ALDH2, ANKRD6, ARHGAP33, ATL2, BAK1, CD46, CD47, CLIC4, CNN2, CNP, COLGALT2, DHX37, ENDOD1, EPB41L1, FBXO6, FEM1C, FXYD6, GET1, GTPBP2, IL6ST, KCTD7, LPAR4, MEGF10, NINJ1, PALLD, PHACTR4, REEP1, RPF2, RRP1, SFXN3, SLC11A2, SLC30A7, SLC38A5, SPATA13, STK40, UCK2

Column: 41380_2025_3119_MOESM1_ESM.pdf-35-WDR4
Genes (33): AHNAK2, AP1S2, APPL2, BCAT1, CACFD1, CASP7, CNN1, CSDC2, CTNNBIP1, CTPS1, DDX10, EIF4EBP2, FBXL5, GDPD2, HDAC5, JAKMIP2, MEST, MFAP5, MRPL44, PGAM2, PI4K2B, PITPNB, PLPP5, PRR36, PRXL2B, RICTOR, S100B, SLC40A1, SLC44A2, SOX9, SRC, TBK1, TNFRSF9

Column: 41380_2025_3119_MOESM1_ESM.pdf-37-TXLNG
Genes (35): AK2, ALDH4A1, ARID5A, BLTP3A, CCDC71L, CCR1, CRMP1, DCHS1, DDX24, DGLUCY, DLK1, DPH2, DPYD, FMR1, FUT9, HLA-G, LRP10, LYAR, MICAL1, MTF1, NLGN3, PSMA5, PTPRA, SERINC5, SHB, SLC22A17, SLC25A32, SLC5A6, STUM, TCOF1, TMEM109, TMTC2, TPM2, VIM, ZBED11

Column: 41380_2025_3119_MOESM1_ESM.pdf-39-MAP2
Genes (37): ANPEP, ARF5, ATP13A2, BCO1, CASTOR2, CD70, DACT3, FOXJ1, GAMT, H2AC25, HSH2D, IFNGR2, IGSF11, INTS7, KLHL25, LMOD1, MAGED1, MAK16, NEFH, P2RX4, PAFAH1B3, PAQR8, PDP1, PDPN, PLXNB3, PSAP, PSD4, RAB30, RCN2, RRP12, SAPCD2, SDC3, SLC27A2, SLC47A2, TIFA, TMEM256, TOM1L2

Column: 41380_2025_3119_MOESM1_ESM.pdf-41-PMM2
Genes (34): ADPGK, APOL3, CD83, COA7, CPNE2, DNAJC2, EFR3A, FAM168A, GBX2, GDF15, GNAO1, GPR137B, GRPEL1, HES7, HMGB3, HOMER3, ILK, KIDINS220, KIF5C, LDLRAD3, MLKL, NAF1, NIP7, PDZD4, POLR1B, RBM20, RCL1, RNF149, SEMA5B, SERPINA3, SNTB1, SOX1, TNF, TTYH1

Column: 41380_2025_3119_MOESM1_ESM.pdf-43-PPP1R1B
Genes (35): ASNS, CARS1, CAT, CDKN2C, COL4A5, CTNND2, CYB5D2, DYNLT1, EGR3, EPHB2, FGFR2, FLNA, GSDME, IGFBP4, ITPKC, KCNJ13, KLHL7, LRRC17, LRRC4, MGAT1, MPDZ, MT1G, OTOF, PDCD5, PDE8B, PLD2, PPAN, PWP2, RAB39A, SMIM14, TCEA2, THTPA, TIMP2, TMEM47, TRIM45

Column: 41380_2025_3119_MOESM1_ESM.pdf-45-CNDP2
Genes (36): BCCIP, BMP7, CAPS, COL26A1, DDN, DHRS2, EGR2, EPOP, GNAS, GPR162, H3-3A, HIP1, ITGB4, MET, MTFP1, MYCBP2, MYL6, NCLN, NOP58, PAQR6, PFKFB3, PGAM1, PTPN12, RIPOR3, RPLP0, RUBCN, RYR2, SERPINB6, SHC3, SLC1A5, SNCAIP, SYT12, TAF9B, TEAD4, TRIM8, TRO

Column: 41380_2025_3119_MOESM1_ESM.pdf-47-UTP20
Genes (33): ADGRB2, AHSA1, ASIC1, BCL2L13, BMERB1, CAV2, CHORDC1, COL7A1, CRISPLD1, CXCL3, DNAJA3, DPY19L3, DPYSL4, GNG7, GPR180, HSPE1, KCNQ5, MRPS6, NDFIP1, NOC4L, NRARP, PLAAT2, PPP2R2A, PRKD1, PRSS33, PTPRG, RRP1B, SAMD11, SHISA4, STMP1, TP53INP2, UBE2E3, ZCCHC24

Column: 41380_2025_3119_MOESM1_ESM.pdf-48-SIAH3
Genes (35): ACAA2, ALPL, AMER1, CASP4, CXCL11, DNAJB6, EPCIP, FARP1, FRY, GAL, GPM6B, IGFBPL1, KAT6B, LDHA, MAPK8IP2, METTL13, MOXD1, NAV1, NCEH1, NDUFA9, NUAK1, OGFOD1, PES1, PLD6, PTTG1IP, RBM19, SALL2, SYNGR2, TMEM87A, TMSB15A, TNFAIP6, TOP2A, TP53INP1, TTYH3, VASH1

Column: 41380_2025_3119_MOESM1_ESM.pdf-50-ARNT2
Genes (35): ANXA6, APCDD1L, ARPIN, ARRDC3, ASCL1, ATP10A, BACE2, CADM3, CAPN5, CD320, CEBPZ, DLG1, EFR3B, ELAVL3, EPB41L5, ERP44, ITSN1, KCNJ10, LIPA, NMT2, NSUN5, PBXIP1, PCDHGC5, PDCD11, PLEKHS1, PSMG1, RIPK2, STARD4, SYBU, TAB3, TCF7L1, TMEM50A, TRIM35, WNT7B, ZYX

Column: 41380_2025_3119_MOESM1_ESM.pdf-52-ARRDC4
Genes (33): ACSL4, CARD16, CD74, CHL1, CLN6, COXFA4L3, EBI3, EFNB3, EIF3L, ELMO1, ELOA, FAM13C, FAM171A1, GM2A, IGSF3, KRT75, MATN2, MBOAT2, MFGE8, NACC2, PLD5, PNP, PODXL, PTPRS, RET, RRAD, SUN2, TCAF1, TGFB2, TGS1, TMEM8B, TREX1, ZFYVE26

Column: 41380_2025_3119_MOESM1_ESM.pdf-54-GABRB3
Genes (34): ANOS1, B3GNT2, CCDC86, CDC42EP1, CIMAP1B, CMTM4, COX20, CX3CL1, DGCR6, ESRRA, ETV6, FLT3LG, FREM2, GAB1, GALNT18, GPSM1, H2BC21, IRF2BPL, ITGB5, NAV2, NCAN, NECTIN2, SEC16B, SELENOO, SLC16A2, SLC25A22, SLC4A3, SP9, SPAG9, SQSTM1, SUPV3L1, THSD1, TRMT1, ZBP1

Column: 41380_2025_3119_MOESM1_ESM.pdf-56-PPP2R1B
Genes (30): ACBD7, AHNAK, ALDH5A1, AMD1, ANKS1B, ARL6IP1, ARSJ, BACH2, BBX, BCL7C, CCDC117, DAB1, EFL1, ELK4, FAM120C, GINS4, GSTO1, ILDR2, INPPL1, LONRF2, MYH10, MYO10, NOD1, SLC29A4, SPAG16, SYTL2, TRIM56, TSPAN12, UBALD1, VDR

Column: 41380_2025_3119_MOESM1_ESM.pdf-58-PIMREG
Genes (32): ALOX5, ANK1, ATAT1, ATP10D, ATP1A2, BAHCC1, COL6A2, DBF4B, ECH1, FJX1, GCNT1, H2AZ2, HOMER1, IP6K3, LRIF1, MAGED2, MAP2K3, MAX, MIMS1, MTO1, MTSS2, NIPAL3, PLEKHG4B, RBM34, REL, SLC16A6, SLC19A2, SLFN12, SMARCD3, TMEM229B, WDR36, WDR43

Column: 41380_2025_3119_MOESM1_ESM.pdf-59-MDFIC
Genes (31): ANGPTL1, AQP1, BRIX1, CA12, CALCOCO2, CARD10, DLX1, HDC, HSPA4L, IER5L, IMP4, KRABD2, LGI2, MARCHF2, NATD1, NCR3LG1, PCSK5, PKIA, PLOD3, RFFL, RRP9, RUNX1, SLC16A9, SLC2A10, SYNM, TLR4, TTLL1, TWNK, WDR74, WLS, ZIC4

Column: 41380_2025_3119_MOESM1_ESM.pdf-61-BIRC3
Genes (36): ABCA13, AKAP12, ALG2, C1QL1, CA14, CEP43, COQ8A, COX10, DLGAP5, EML1, GPBP1, GPC4, GPR137C, ICA1L, LIN7A, LRP1, LRRC20, MEGF8, MEGF9, MMP16, MYORG, NBPF1, NR4A1, PKNOX2, PLEKHF1, PLPPR3, PNO1, PPIF, PSMF1, PTPN2, PUS7L, S100A11, SLC3A2, TFAM, THG1L, YPEL3

Column: 41380_2025_3119_MOESM1_ESM.pdf-63-FABP5
Genes (35): A2M, ARHGAP19, ATF5, BCOR, CDK5R1, CEP70, CHCHD4, CLEC19A, CXADR, ERO1A, FAM114A1, FN3K, GAR1, HEXD, INHBA, INSYN2A, ITPRIP, LASP1, MAP1LC3A, MOB1B, NFIB, NXN, PDLIM2, PHLDA2, RCBTB2, RGS6, SBK1, SORBS2, SORT1, STMN1, SYNC, TM7SF2, UTP25, XRN1, ZMYND10

Column: 41380_2025_3119_MOESM1_ESM.pdf-65-MTHFD2
Genes (35): ANKRD1, ARVCF, ATPSCKMT, C2orf72, CDH24, COL11A1, DCUN1D5, DENND2D, ETS1, FBXO31, FOXC1, FUT4, H2BC5, ITPRIPL2, LIMCH1, NGDN, PHF2, PLEKHG5, PTPN21, PUS1, RAB42, RUSC2, SCD5, SOAT1, SP6, SPON2, SPTLC2, TBC1D16, TENT4B, TRIB1, TXNIP, USP31, VSIG10L, XPO4, YJU2

Column: 41380_2025_3119_MOESM1_ESM.pdf-67-ORAI1
Genes (32): ASS1, C1QTNF5, C1RL, CAB39L, CCNJ, CERCAM, CPE, CSNK1G1, EIF2S1, FAM117A, FAM219B, FAM222A, FTH1, GPATCH4, HEATR5A, IPPK, KYNU, LIMK2, MMP25, MRM3, MRPL2, NOP16, PPARG, SLC1A2, SLC25A37, SLC44A5, SLCO5A1, SMOC1, TPRA1, USP25, XPR1, YRDC

Column: 41380_2025_3119_MOESM1_ESM.pdf-69-ZNF436
Genes (36): AQP4, BBC3, BCAR3, BST1, C14orf132, CACNG4, COL14A1, COL9A3, DES, DLX2, DNAAF9, EFNB1, EMC7, HABP4, HSPA9, ID1, KLHDC8B, MYADM, NBEA, NOD2, NTRK2, PDE2A, PLCL2, PLSCR3, POLR1G, PSMC4, RCC1, RDH13, SLC43A3, SLIT3, SRXN1, TENT5B, THBS3, TMPRSS5, TMT1B, TMTC4

Column: 41380_2025_3119_MOESM1_ESM.pdf-71-TMEM106C
Genes (33): C11orf87, CASP8, DEAF1, DTX4, DUS3L, ENY2, GADD45G, GCA, HGSNAT, IL1R1, INKA2, KCNA2, KLF12, MFAP4, MSI1, NPTXR, NSMCE4A, PALB2, PARP8, PLEKHH1, PVR, RBM47, SAA1, SEPTIN7, SIDT2, SLPI, SOX8, SPEG, TBC1D5, TIMM50, TMEM231, YARS2, ZBTB42

Column: 41380_2025_3119_MOESM1_ESM.pdf-73-ATOSA
Genes (35): ACTG2, AIM2, ARHGAP26, CIMAP3, CNTNAP3, COL4A6, DUSP2, ERVK3-1, GPR176, GRPEL2, GSTM2, MRAS, MTCL2, NFAT5, NFKBIB, NOL4L, OPHN1, PGK1, PHLDB1, PNRC1, PTCH1, RAB26, REXO4, RFTN2, ROGDI, SDC1, SEMA3F, SFXN5, SLC15A2, SLC16A3, SMAP1, SMARCC2, STK24, UTP4, ZNF107

Column: 41380_2025_3119_MOESM1_ESM.pdf-75-RGMA
Genes (31): ATP1B2, C3, CAP2, CBX2, CCDC177, CCDC40, CXCL14, DDI2, FITM2, FZD1, GRHPR, LTV1, MLLT3, MMUT, MTM1, NECAP1, NRBP2, NUSAP1, PGAP1, POU3F3, PYROXD2, RAB7B, SHLD2, STIM1, TLE5, TMEM168, TRMT6, TSC22D1, USP42, XRCC3, ZIC2

Column: 41380_2025_3119_MOESM1_ESM.pdf-77-MYH14
Genes (35): AK3, APH1B, ATP6V1G2, BBS2, C1QBP, C21orf58, CCDC194, CNTN3, CSAG2, DUSP16, EFNA1, ESPN, GDF1, GNAI1, GPR63, HES1, HIC1, MPPED2, MRPL14, MTSS1, NKD1, NOL8, P2RY11, PDK3, PFN2, PLAUR, PLP1, PSMD11, RAB11B, RGS20, SCHIP1, SMURF1, SOS2, TEAD3, ZSCAN18

Column: 41380_2025_3119_MOESM1_ESM.pdf-79-FHOD3
Genes (34): ARHGEF26, BBLN, BCKDHB, BCL2L14, C2orf68, CDC25A, CNR1, DDX54, DEDD2, DENND5B, EXOC3L1, FAS, GLIPR2, HINT3, HPRT1, HSPA1A, IFIT2, IL1B, ITGAE, KLHL22, MAFF, MAP2K5, MMP24, P4HA1, PI3, PIGW, PLK3, PPP1R3C, RTL8C, SLC34A2, SNRPB, SPATA6, TMEM178A, WDTC1

Column: 41380_2025_3119_MOESM1_ESM.pdf-81-MYO5C
Genes (35): ABCA2, ADORA2B, ALDH1A3, ANKLE1, APC, CAMKV, CARMIL1, CDC20, CRAT, CXCL10, EBNA1BP2, HOPX, HP1BP3, MAGED4B, MRPL32, OLFM2, PCDHA12, PFKM, PHIP, PLXNA4, PPID, PTPRZ1, RAB43, RETREG1, RHPN2, RNF152, RUNX2, SEMA4G, SHISAL1, TGM2, TICAM1, TNFRSF25, TRMT9B, TRPM2, ZSWIM4

Column: 41380_2025_3119_MOESM1_ESM.pdf-83-PIF1
Genes (31): ACSL5, ALG3, AP5B1, C4orf33, C5, CCN1, CHD3, CXCL5, DOCK11, DUSP7, ELL2, EMG1, GSTM3, ITGA7, KLC4, LNX1, NELL1, NKX3-1, PCDH7, PGM2L1, PLCD1, PROCR, PRPS2, PRRG4, SDC2, SLC7A6, TMEM243, TP53I11, TSPAN11, ZNF614, ZSWIM7

Column: 41380_2025_3119_MOESM1_ESM.pdf-85-GPM6A
Genes (32): ABHD4, BCAT2, BLTP1, BOLA3, CIB2, COL9A2, DDX28, IQGAP3, LOXL3, MAP1A, MICB, NBPF14, NPM3, NPW, PCDHB10, PDGFRB, PHF5A, POMP, PPARGC1B, RAB15, RIN1, RNASEL, RNF144B, RORB, SLC9A6, SOX6, TMEM59L, TNFSF9, TSFM, UTP15, ZFHX2, ZKSCAN1

Column: 41380_2025_3119_MOESM1_ESM.pdf-86-CTIF
Genes (27): ADAMTS15, ALDH3A1, CH25H, CLIP3, CORO1A, CPNE5, DDRGK1, DLL3, FGD1, FZD9, GABBR1, LMTK3, LTBP2, MRPL17, MRPS23, NR2E1, NRGN, POP1, PSTPIP2, RRP7A, SCUBE3, SNCA, SPC24, TLE3, TMEM132E, TRIT1, WHRN

Column: 41380_2025_3119_MOESM1_ESM.pdf-88-EVL
Genes (33): ABCC1, ANAPC15, ANKRD33B, ARHGEF4, ARL10, BPHL, C2CD4A, CDCA3, CLASP1, CTNNA1, CYB5R5, DUSP9, EPPK1, GALNT5, GEMIN7, GRIK1, KIAA0232, LYN, LYPD1, MACROD2, MKI67, MYEF2, NDUFAF4, PRSS23, S100A3, TMEM51, TRNP1, TTC27, UAP1L1, UST, VEGFC, ZDHHC15, ZNF358

Column: 41380_2025_3119_MOESM1_ESM.pdf-90-IMMP1L
Genes (34): ABR, ARX, CCDC59, CD34, CHST15, CSF2, CYB5R2, DAAM1, DAB2, DEPP1, DLX5, HBA1, HDAC9, IQSEC2, KLHL18, L2HGDH, LYSMD2, NDRG2, NFATC2, NPB, OLFML2A, PCDHB5, PCYOX1, PFDN2, PHLPP1, PHYH, PRMT2IP, RALYL, RBBP9, REEP6, RGPD2, TAF8, TPPP3, TRMT10C

Column: 41380_2025_3119_MOESM1_ESM.pdf-92-IL1RAP
Genes (34): ADAMTS7, ADGRV1, AFG2B, ALKBH7, AMOT, BLACAT1, CCDC74B, CLEC11A, CLXN, CRHBP, CTNNBL1, DENND5A, FBLN7, FSTL1, GSTM4, GTF2B, IL20RA, IQCN, KAT2A, KCNG1, KLHL27, MAD2L1BP, NIBAN1, PEG10, PLCE1, PRKCA, RELT, RPP38, SKIDA1, TRAPPC6A, TXNDC16, YDJC, ZBTB21, ZNF385C

Column: 41380_2025_3119_MOESM1_ESM.pdf-94-CNTNAP3B
Genes (34): AHRR, C4A, CALB2, CCNG2, CD40, CDON, CHI3L1, CHRDL1, CLEC18A, DTWD1, ELOVL3, GNPTAB, KCNN3, KLK10, MAP1B, MICA, MT-CO3, NIT1, PARD6G, PC, PIGZ, PLA2G4A, PPM1E, PRR5, PXDN, RAB11FIP1, SEMA6C, SH3BP2, SLC12A6, SLC45A4, SPTAN1, TLNRD1, TMEM52, ZSWIM8

Column: 41380_2025_3119_MOESM1_ESM.pdf-96-SNTA1
Genes (36): AGBL5, ANO10, ARHGAP27, BIN3, BNIP3, CFI, CXCL12, DLG2, EFNA5, EXOC3L4, GLRX2, GNAZ, HAUS7, IL1A, JPH2, LTBP3, MAPK8IP1, MST1, NCALD, P2RX5, PCYT1B, PDSS1, POU2F2, RASGRP1, RGS3, RNF169, SLIT1, SMPD1, SOX13, STARD5, SYTL3, THBS1, UTP23, VGF, VPS13B, VSTM4

Column: 41380_2025_3119_MOESM1_ESM.pdf-98-CYP1B1
Genes (35): ADAMTS8, BLOC1S1, BMAL2, CACNA1E, CDCP1, CPNE4, CSAG1, CTSL, CXCL8, EXT1, GGT5, GPATCH3, GSTA4, HOGA1, IL23A, JMJD6, KIAA1549L, MATK, MCHR1, NDUFAF2, NRM, PAPPA, PDE3A, POLQ, QRICH2, SCRN3, SEMA6D, SNX24, ST7, STON1, TMEM268, TNS2, TPD52, VPS37D, ZBTB2

Column: 41380_2025_3119_MOESM1_ESM.pdf-100-NEBL
Genes (31): APOBEC3D, ASRGL1, ATAD3B, BDH2, BMP8B, C12orf76, CASQ1, CTXND1, DAZAP1, EEF1E1, EXOSC5, FBXL14, FBXL2, GDF10, KLHDC7B, LCN2, MAP4K2, MRPS12, NANOS1, NNT, NOPCHAP1, PCSK6, PELO, PRKCQ, PROSER2, SAT2, SLC38A3, SLCO3A1, ST3GAL5, TMEFF2, ULK1

Column: 41380_2025_3119_MOESM1_ESM.pdf-102-CDK19
Genes (33): ARHGEF17, COMMD6, DNAJC6, DUSP1, EMP2, EPB41L3, FCHO1, FRAT2, GPD1, GTPBP10, HECW1, IFT27, IL6, KLHDC9, LTB4R2, MAOB, MFAP3L, NIN, NYNRIN, PDK2, PERP, PLXNA3, RUNX3, SLC22A23, SRRD, SWI5, TEK, TMEM94, TRIM5, TRPV3, YPEL1, ZNF296, ZNF587B

Column: 41380_2025_3119_MOESM1_ESM.pdf-104-FASTKD3
Genes (36): AIRE, AMOTL2, APOBEC3C, C21orf91, CCS, CELSR2, DCT, DST, ERBB4, ERMAP, ERMP1, FLNC, GINS3, HHAT, HHEX, KLF5, MMP13, MRM1, MSRB2, POU3F1, PPP2R3A, PRC1, RAB6B, RIMS2, SELENBP1, SFRP5, SLC2A4, SPTBN5, STARD13, STEAP1, STK32B, TMEM150A, TNIK, TOE1, TTLL3, VGLL3

Column: 41380_2025_3119_MOESM1_ESM.pdf-106-CRNDE
Genes (31): ANKRD34B, ATOSB, ATP1A3, BCAN, CDAN1, CLUH, DENND1C, EEPD1, ERBIN, FAM216A, FLG, GOLGA6L1, H2BC26, KDSR, LRRIQ1, MAPK11, MMS22L, NAA20, PDE6D, PDZK1IP1, PLEKHA6, PRODH, PTPRD, ROR1, RTL5, SGF29, SLC35F2, SPACA9, STXBP2, UNC80, WNT5A

Column: 41380_2025_3119_MOESM1_ESM.pdf-107-CADPS2
Genes (31): AS3MT, ATF1, C3AR1, CALHM6, CLP1, CLTCL1, DIPK1C, ECSIT, ELF3, FAM181B, GPR27, H4C8, ITPKB, ITPR3, KBTBD8, KLHL8, LAMA1, LAMB2, LRRC49, MTCL1, MYO5B, NALF2, PFKFB4, POLR2H, PTPRN2, PWWP3A, RUFY3, SLC25A53, SLCO4A1, TMEFF1, ZNF471

Column: 41380_2025_3119_MOESM1_ESM.pdf-108-SVEP1
Genes (34): ABCB11, APOBEC3F, ATP8A1, C19orf38, C8orf34, CBX4, CBX8, CDC25C, CENPP, CERS4, CLEC2B, COA6, DLX6, DONSON, EMID1, EVA1A, IFT22, KCNIP3, KIF6, KREMEN2, KRT80, LEMD1, LMBR1L, MB21D2, ODAD3, RRAGD, RRP15, SELENOT, SEPTIN1, SEZ6L, SLC22A4, SORCS2, TBC1D12, ZNF703

Column: 41380_2025_3119_MOESM1_ESM.pdf-110-RCAN3
Genes (34): ACACB, ALDH3B1, AZI2, CBARP, CECR2, CHSY3, COL8A2, DOC2B, EPHX1, FAR2, FAXDC2, H3-7, HEBP2, HYI, KLF4, LAMA5, LRR1, MEFV, PCDHGB7, PIK3IP1, PRPSAP1, RAB3D, SCEL, SENP7, SERPINA1, SFXN4, SIDT1, SLC6A16, SNAI2, SYT14, TMEM108, TMEM134, TOX3, ZBTB8B

Column: 41380_2025_3119_MOESM1_ESM.pdf-112-RBPMS2
Genes (34): AFAP1L2, ALKBH8, CACNA1H, CCDC191, CENPE, CGN, CLVS2, COL17A1, CR1L, CRYBG1, CTSS, DISP3, FGD3, FLYWCH2, GLI2, GUCY1A1, LRRC3, MAGI2, MYO5A, NTMT1, PCDHGA9, PRSS56, RHBDF2, SACK1G, SHF, SLC22A5, SPATA20, TACC2, TDO2, TGM4, TWIST2, WAS, YBX2, ZMAT1

Column: 41380_2025_3119_MOESM1_ESM.pdf-114-ADM2
Genes (34): ADCY8, ANKRD63, BTG1, CCDC13, COL15A1, DHRS7, EHF, ENPP2, EXD3, FBXL16, FRZB, GPRASP2, H2BC11, HIVEP2, HPD, IGDCC3, IL18R1, INSM1, LRP1B, LRRN2, MEIS3, MT1H, PDCD2L, PLA2G4C, RGS5, RRAS, SALL3, SLC37A1, SOX7, STAC, STC1, STRA6, TBX1, UCN2

Column: 41380_2025_3119_MOESM1_ESM.pdf-115-KIF5A
Genes (32): ACSS1, ADAMTS14, ATCAY, CAVIN2, CCDC28B, CTRL, DENND6B, DGKA, DOK3, GOSR1, IL1RN, INSYN1, ISM2, MIA2, MPND, MSH5, MTFR2, NEO1, PCSK4, PPFIA2, RGPD5, RIMS3, RNF141, ROS1, SIAH2, SLC29A3, SLC6A15, SNX30, SVIP, TLCD1, USP28, ZDHHC2

Column: 41380_2025_3119_MOESM1_ESM.pdf-117-REXO5
Genes (34): ADCY2, ADCY6, AKAP5, ARHGEF10, ARSL, BDKRB2, C3orf18, CCNJL, CDKN2B, CLMB, CPZ, CTNND1, CTSO, DIRAS1, EFHC1, EPB41L4A, FAM43A, FOXP1, GPX3, HCK, HKDC1, IL4R, KBTBD7, LRRC23, NAIP, PALM3, PNMA8B, RDH14, RNF150, SERINC2, SH2B2, TAF5, TMEM107, TNFRSF4

Column: 41380_2025_3119_MOESM1_ESM.pdf-119-LINC00205
Genes (33): A1BG, ANGPT1, ANO8, CD101, CDKN2A, CIITA, CNTROB, CRYM, FAM228B, GAD2, HLA-DRA, HLA-DRB1, LAYN, LRRC15, LRRC9, MR1, NTSR2, PAK1, PCDHB16, PIK3R1, PPIP5K1, PRR16, PRSS35, PWWP2B, RASL11B, SCML1, SERTAD4, SLC25A35, SYT1, TENM2, TERT, TMEM117, ZNF528

Column: 41380_2025_3119_MOESM1_ESM.pdf-121-RMI2
Genes (32): ABCA5, C1orf54, CACNA1C, CACNA1S, CXCL2, DDIT3, EEF1A2, EFHD1, EFS, ELF4, ERCC6L2, FILIP1L, GAD1, GAREM1, H2BC6, HSPA12A, IL12RB1, ITPR1, MIF4GD, NAT16, NTN3, P4HA2, PCDHGA10, POU2F3, PRRT2, SEMA3A, SSC5D, TMCC2, TMEM121B, TMEM154, ZDHHC14, ZNF845

Column: 41380_2025_3119_MOESM1_ESM.pdf-122-EMILIN3
Genes (33): ARC, ASB2, BTC, C2orf76, CCDC74A, CFAP90, DHFR2, DPF3, ELOVL7, FBXO39, FHIP1A, H2BC18, ISCA1, MLF1, NMNAT1, NPS, PACRG, PCDHA10, PDGFA, PDLIM3, PHEX, PLPPR5, RHBDF1, SERPINB12, SLC19A3, SLC2A5, SPATA18, TAGLN3, TEC, TFB2M, TFCP2L1, VAMP5, VEPH1

Column: 41380_2025_3119_MOESM1_ESM.pdf-124-ST18
Genes (32): AMBRA1, APOE, AUNIP, CFAP43, CTNS, CXCL1, CXCR4, DCLRE1C, DGKE, DNAI3, DNMT3B, DRC9, DSG2, FAHD2B, FIBCD1, GPR141, INKA1, IQCK, KCNIP1, KCNQ4, KIN, LRRC51, NPIPA7, PCDH12, PDZD2, PPP3CC, RTL10, SDK2, SH3BGRL2, SLC4A8, TMEM38B, UQCC4

Column: 41380_2025_3119_MOESM1_ESM.pdf-126-C5AR1
Genes (29): ALG5, AR, ARL15, ASAP2, C11orf96, CA9, CAMKK1, CEND1, CENPF, CEP170B, CHAC1, CPEB3, CSRNP3, CUBN, EGLN3, ID2, IGF2, JHY, MINDY1, PARD6B, PCDHA13, RALGPS2, RUFY4, SHC4, SLC6A6, TESK1, TOP6BL, XKRX, ZNF33B

Column: 41380_2025_3119_MOESM1_ESM.pdf-128-CCND2-AS
Genes (31): ACAP3, ACSF2, ACVR2A, ADAMTS13, ATP2B2, BCL2A1, BRSK1, CDC42EP2, CEP131, CHAC2, DGKG, ELOVL2, EPHX2, ESAM, FAM110A, FCGRT, FRMD4B, MACC1, MAPT, NEGR1, NPL, PAQR5, PDCD1LG2, PRLR, RGCC, RGS11, RND1, SEC11C, SLC7A2, STC2, TTC9

Column: 41380_2025_3119_MOESM1_ESM.pdf-130-MRPS18C
Genes (29): CCHCR1, CDC14B, CELF3, DIAPH2, DTX2, E2F8, FBXL15, FIGN, GAS2L3, GRID2, IRAG1, KIFC2, LACC1, LPL, LSM6, NFKBIE, PHC3, ROM1, RSPH4A, SAMD14, SGSM1, SLC28A3, SLCO1C1, ST8SIA5, SYNGR3, ZNF211, ZNF350, ZNF593, ZNF749

Column: 41380_2025_3119_MOESM1_ESM.pdf-132-CREB3L4
Genes (31): ADSS1, CCDC121, CFH, CLEC18C, CRYL1, CSF3, DLGAP2, DPY19L2, ELAVL2, H2BC4, HSPA2, IL17RE, IRS1, LACTB2, MSRB3, PAX8, PDE8B, PEX11G, POLR1H, PRRT3, RNF112, SAMD15, SLC25A42, TESC, TIMP4, TMEM44, VAT1L, VAV3, WDR31, WNT3, ZBED8

Column: 41380_2025_3119_MOESM1_ESM.pdf-134-LRRC37A2
Genes (34): ACSBG1, ADD2, ARHGEF39, C3orf52, C7orf57, CD302, CD55, DSC2, ERV3-1, FSCN2, GLI4, GRAMD1C, HVCN1, KIAA0040, KRT18, MAL2, NECTIN3, NOMO3, PARD3B, PCOLCE, PDK4, PLA2G6, PSMG4, PURG, SIX4, SRPRB, SSTR3, SYNGR1, TIPE1, TMEM169, UBE3D, ZNF185, ZNF69, ZNF829

Column: 41380_2025_3119_MOESM1_ESM.pdf-135-NTSR1
Genes (23): ANKRD13C, BMPER, CABLES1, CACNA1A, CLCF1, DEPDC1B, DGKB, GABRE, GFOD1, GLB1L3, GRPR, ITGB7, MAST1, MCTP2, NBL1, NME5, PTCHD1, SERPINF1, SHLD3, SLC41A2, SSPN, TGFA, ZNF487

Column: 41380_2025_3119_MOESM1_ESM.pdf-136-A4GALT
Genes (28): ABLIM2, BCHE, BCORL1, DENND2A, FAM131B, FOXS1, GDPD1, GNRH2, GRAMD2B, HSD17B14, IDNK, MARCHF3, MORN5, MPP2, NKD2, OLIG1, PCDHB6, PHKG1, PLD1, PPM1J, PPP2R2B, RUMY4, SAMTOR, SELENOP, SEMA3D, TGFBI, TMCO4, TMEM163

Column: 41380_2025_3119_MOESM1_ESM.pdf-137-SANBR
Genes (31): BBOF1, BCAS1, CASP6, CDH8, CHRFAM7A, CNTFR, DOK6, FAIM2, HERC3, HGFAC, HRH2, IL7, KCNK15, LRRC32, LYRM9, MAN1A2, MATCAP1, MYO7A, NAV3, PAK6, PANX3, PCDHB8, PNMA8C, PTPRN, RIPK4, RNF144A, RORA, SCNN1G, SERTM2, UBD, ZNF394

Column: 41380_2025_3119_MOESM1_ESM.pdf-139-BTD
Genes (32): ADAM33, BBS9, BEND7, CD7, CFAP221, DBP, DNASE1, FILIP1, FOXO6, FRS3, GPR139, GVQW3, ITGA5, LHX6, LINS1, MECOM, MYEOV, NEIL1, PCDH20, PECR, PINLYP, PTHLH, RASA4, S100A2, SH3TC2, SLC2A11, SLC7A11, SPINT1, TGM1, TLCD2, TSPAN10, ZFP14

Column: 41380_2025_3119_MOESM1_ESM.pdf-141-SMCO4
Genes (23): ADAMTSL4, ADGRB3, ADPRH, AMN, ASPA, C8orf88, CRIP1, DRC3, KRT17, LRRC27, MYL9, NPTX1, NRSN1, PCDH10, PPARA, RALGPS1, SCNN1D, SDHAF4, SLC6A20, TACR2, TMEM267, UTP14C, ZNF578

Column: 41380_2025_3119_MOESM1_ESM.pdf-143-TNRC6C
Genes (32): ANKDD1A, ANKRD37, BCL11B, C17orf67, CDKN1C, COL1A1, DKKL1, FBLL1, G0S2, GCHFR, GP1BA, IL17RC, INHBE, L1CAM, LEFTY2, LST1, NR4A2, PAG1, PBLD, PDE10A, PDZRN4, PFKFB2, PIRT, PLB1, RIOX1, STKLD1, TM6SF2, TMEM178B, TTC21B, TUBD1, WNT11, ZBTB7C

Column: 41380_2025_3119_MOESM1_ESM.pdf-144-HLA-DOB
Genes (26): ABCD2, ANKAR, B3GNT7, CARF, CCL8, CFAP126, CRELD1, DCDC2, FAM227B, GREM1, GSAP, HLA-DRB5, HS3ST3A1, KCNIP2, KIFC3, LRRC37A2, LRRC3B, MGAT5B, OLFM1, P2RY1, PCDHGB1, PROK2, PRR22, RAC2, VIPR1, VWA3A

Column: 41380_2025_3119_MOESM1_ESM.pdf-146-KCNB1
Genes (29): ABHD18, AGAP2, AMBN, ARHGEF37, CBLN1, CDHR1, CEMIP, CMC4, CPA2, DRAXIN, EIF4EBP3, FIGNL2, FST, IL34, MGAT3, MMP14, MND1, MPP1, PALS1, PIK3R5, PLEKHG2, PLXDC2, PRKG1, QPRT, RHBDL2, SETD1A, SPP1, TTLL7, ZNF446

Column: 41380_2025_3119_MOESM1_ESM.pdf-148-PAIP2B
Genes (28): AGMAT, ARMC3, C9orf50, COL4A4, CRACDL, CYP21A2, CYTL1, DDO, DGKI, DNER, FBXO24, IFT172, IMPG2, LGALSL, LRRN4CL, MAP3K6, PRSS12, SCN1A, STAMBPL1, SYCE1L, TEKT2, TGDS, TMEM35B, USP13, WNT10A, ZNF319, ZNF808, ZNF850

Column: 41380_2025_3119_MOESM1_ESM.pdf-150-JMJD7
Genes (26): ANKRD20A1, ATXN7, C16orf46, CPA4, DDI2, EDN2, GOLGA8N, GPR88, GRAP, IQGAP2, M1AP, MT-CYB, MT1F, NAP1L3, OSBP2, PCDHB12, PCDHGA6, RPP25, SYNPO2, TH, TRIM73, TSGA10, TSPOAP1, VIPR2, ZCCHC12, ZFAND2A

Column: 41380_2025_3119_MOESM1_ESM.pdf-152-LINC01138
Genes (27): ADGRA2, ADRA2B, AMN1, AXIN2, CEP126, CKMT1B, CTDSPL, ESRRB, GPER1, HLX, KCNAB2, L3MBTL1, LYPD5, MYRF, NYAP1, OSBPL7, PAX5, RAB27B, RBMS1, RLBP1, SLC45A1, SNAI3, SPSB2, TBCE, TMEM130, TNFAIP8, ZNF425

Column: 41380_2025_3119_MOESM1_ESM.pdf-154-VAX2
Genes (27): ALG14, ARMH1, CAMK2N1, CSAD, DNAI1, FOSB, HES5, ITGA4, KCNK12, LETM2, LSAMP, MRPS22, NFIA, NIPAL2, PGCKA1, PMEPA1, PRDM1, PRX, PTGR2, PXMP4, SPATA13, SPEF1, SRPX2, ST8SIA4, TNNC1, TUNAR, WNT9B

Column: 41380_2025_3119_MOESM1_ESM.pdf-156-FANCB
Genes (27): AKAP6, CA4, CACNA1I, CRB1, CYGB, FAT3, GARIN5A, GDNF, HGF, ITGA1, KIAA1614, LBHD1, MAGEA2, MAP1LC3C, MNMIP1, OPLAH, OTULINL, PCDHB14, PCDHB7, PEAR1, PPM1H, SFMBT2, SLC27A6, SLFN12L, SPRED3, TICAM2, VMAC
